Paper: PMC4053859
Source: Rummagene, which extracts columns of genes from supplementary tables. Genes are given as human symbols even where the study used another organism, and not in the table's order.

Column: gb4150.nxml--Gene
Caption: Work from our group and another suggest that **2**  Genes sorted by total number of ESR gain or loss mutationsF8CFTRLDLRFBN1DMDF9NF1COL4A5PAHGLAOTCBTKBRCA1ATP7BATMMEN1ABCA4MLH1COL7A1CYBBMSH2COL1A1GCKTSC2COL1A2MYH7
Genes (26): ABCA4, ATM, ATP7B, BRCA1, BTK, CFTR, COL1A1, COL1A2, COL4A5, COL7A1, CYBB, DMD, F8, F9, FBN1, GCK, GLA, LDLR, MEN1, MLH1, MSH2, MYH7, NF1, OTC, PAH, TSC2
